Paper: PMC12271486
Gene lists read by software from the paper's tables and supplementary files (Rummagene). Names were converted to human gene symbols, whatever the organism studied; row order is not kept.

Column: 41598_2025_8549_MOESM2_ESM.xlsx-Sheet1-Unnamed_1
Genes (45): LCP2, PEX14, BAK1, ZNF350, PCNA, EIF3E, ORC2, SYCE1, AKT1, RAN, BATF, CASP9, ARFIP2, CRADD, ORC4, PEX3, GRAP2, NRG1, ZCCHC9, LMNA, BAD, BDNF, CEBPG, CASP2, SMAD4, ARF1, IFIT1, PEX19, PPP6C, XIAP, CASP7, PPP3R1, PSMD5, GTF2F2, BCL2L1, PSMD4, JUNB, SLC22A15, GTF2F1, ERBB3, FEN1, RCC1, MCM10, LMNB1, C3orf38
